Paper: PMC9911244
Source: Rummagene, which extracts columns of genes from supplementary tables. Genes are given as human symbols even where the study used another organism, and not in the table's order.

Column: 5685174.f1.doc-1-Target
Caption: Table S1. Characterization of compounds in the ethanol extract of corn silk by UPLC-Q-Orbitrap (negative ion mode). Table S2. Targets related to 7 identified corn silk components  Click here for additional data file
Genes (100): ACHE, ACSL1, ACSL4, ADCY2, ADH1B, ADH1C, AKT1, ALAD, ALOX5, AMY2A, APP, AR, BCL2, BCL2L1, BIRC5, C5AR1, CASP3, CASP7, CASP9, CAT, CCNB1, CCND1, CD40LG, CDK4, CDKN1A, CHI3L1, COL19A1, COL1A1, COL7A1, CTSD, CXCL8, CYP1A2, DIO1, DPP4, EGFR, ERBB2, FCER2, G6PC1, GLUL, GSTP1, HAS2, HK1, HMGCR, HMOX1, ICAM1, IFNG, IL10, IL1B, IL2, IL4, IL6, INS, INSR, ITGB2, JUN, LCT, MAPK1, MCL1, MDM2, MET, MMP1, MMP2, MMP9, NCOA1, NCOA2, NFKBIA, NOS2, NOS3, NR1I3, NR3C2, NUF2, PCNA, PCYT1A, PGR, PIK3CG, POR, PPARG, PRKACA, PRKCB, PRSS1, PTGES, PTGS1, PTGS2, RB1, RELA, RHO, SI, SLC22A5, SLC2A4, SOD1, SREBF1, TBXA2R, TNF, TOP1, TOP2A, TP53, TYR, VEGFA, XDH, XIAP
